Source: Rummagene, which extracts columns of genes from supplementary tables. Genes are given as human symbols even where the study used another organism, and not in the table's order.

Genes (22): CD28, CD40LG, CXXC4, DNTT, EML1, FRAS1, HKDC1, LITAF, MEF2C, NEGR1, PEX5L, POU2AF1, RAP1GAP2, RXRA, SELL, SH3TC1, SORBS1, SOX5, STING1, THEMIS, TLR7, VCAN
Column: 41419_2024_6453_MOESM1_ESM.pdf-5-Gene

Paper: PMC10794190
